Paper: PMC5714301
Gene lists read by software from the paper's tables and supplementary files (Rummagene). Names were converted to human gene symbols, whatever the organism studied; row order is not kept.

Column: EHP460.nxml--Gene
Caption: expression of IL10, IL13, and TNF but not IL6 at 16 y of age (**Table 5**)  Associations between NO2 exposure and gene expression in 16-y-old BAMSE children (N=238)p-valueIFNGIL1BIL10IL12AIL12BIL13IL2IL4IL6IL8TNF
Genes (11): CXCL8 IFNG IL10 IL12A IL12B IL13 IL1B IL2 IL4 IL6 TNF
